Paper: PMC7815088 (part 2 of 2)
Gene lists read by software from the paper's tables and supplementary files (Rummagene). Names were converted to human gene symbols, whatever the organism studied; row order is not kept.

Column: pone.0245526.s014.xlsx-TableS7-Unnamed_1
Caption: we performed pathway analysis using the 500 top-ranked differentially expressed genes between these clusters (**S7 Table**)  Top 500 differentially expressed genes between MES- and ADRN-clusters.(XLSX)  Click here for additional data file
Genes (874): GPR34 IFNGR1 APLP2 PNRC1 CD86 C5AR2 MAP7D3 ZNF286A ZNF250 BMERB1 HFE SIRPB1 SOCS7 IDH1 PXYLP1 AOX1 STOX2 PHOSPHO2-KLHL23 GPR173 SDS TUB PIANP TGFBR3 CTNND2 MAST1 GINM1 PLPPR4 FCGR2A S100A4 SCRN1 BRSK2 CRMP1 MATCAP2 FGR ZBTB12 C3orf49 SRGAP3 TMEM179B RBP7 HUNK ARHGAP18 DTWD1 PDPN STMN1 MTMR7 ATCAY PRKAA2 NUDT10 CHRNB2 TCN2 FAM241A TMEM150B SCARB1 GPLD1 NEK6 GABRE FRRS1L RPS6KL1 FAM20A GPR137C ACSL1 HOOK1 SV2A CHST10 TIGD1 LAPTM4A TALDO1 VMP1 SLC44A5 HIF1A TLR4 SYS1 IL10RB SCAMP5 AMER3 CLASP2 CCSAP BCL2A1 DZIP3 R3HDM1 ADCYAP1R1 ZBTB47 KIF5C CEBPB NABP1 CD36 SDCBP PLXDC2 SAMD10 FCGRT HEXA RBFOX2 BLVRB PPARG SIL1 NCF4 CLIP3 PCDHA5 OTUD7A P2RX4 TMEM37 AKAP6 SLC24A5 SLC49A3 HVCN1 RIMKLA ZNF382 RIC8B MGLL VAMP8 ERCC3 PPP1R3B KCNG2 SEMA4F GREB1 LGMN RNASET2 RAB42 GLUL KIF1C MAF CACNA2D4 TICAM2 PNPLA2 PKIA FPR1 SARM1 TTL UGP2 STH CTSB CELSR3 ACVR2B GPRIN1 FAM131B BMP6 SYPL2 STEAP1 COMT ARPC5 CSF3R ARL11 ZNF445 TFR2 DPYSL4 MANEAL HDC MFSD1 WASF1 EFR3B CFD CSF3 MAN2A1 ARMCX4 GDAP1L1 HFM1 MRC1 CD109 MARK1 SBNO2 POMK GRIK5 GBGT1 NIBAN1 ACOT13 CDK5R1 SIGLEC11 UNC80 ZNF711 CTSL GPR108 FAM117B OAZ1 TAS2R8 CD300E SLC11A1 FNDC3B DBN1 FSD1L SPPL2A PCDHA2 CD63 MSI2 GPX4 MYEF2 SCRT1 SCG3 NMNAT2 GRIK2 LEP TAGLN3 LACTB ALPL HSD17B4 FGFRL1 RABGAP1L TSPYL5 SLC7A14 YWHAQ FTH1 PEX11G RPGR SNX5 ARMCX5-GPRASP2 FTL MAPK8 SELENOI IGFBPL1 TUBB2B PHYHIPL CAPG SMTNL2 C3AR1 BRI3 MAPT SHANK1 FIMP1 TRIM52 CD300C UBE2O SLC31A2 MAP7D2 WNK2 ABI2 ZNF793 ZMYND15 CEP97 LETM2 DUSP1 HEBP1 CAPN12 ANGPTL4 FAM184A NFASC BSN IFITM2 ST3GAL1 L1CAM MSR1 RUFY3 SERF2 TFAP2B TPD52L1 GPC2 SERF1B RAB31 ACOT4 TPM3 MT1E MTA3 NR1H2 LRRC25 FLVCR1 ZBTB7A SPTBN2 SIGLEC7 ANKRD13B OSCAR TAL2 NACC2 JOSD2 B4GALNT1 MBD2 STXBP1 PLEKHO2 REXO2 RAB13 ZFP90 DBI SLC37A2 FAH OPLAH C14orf119 ZSWIM5 CLDN5 MTMR4 GAS1 PRKD1 FCER1G ATAT1 KIAA1549 OTOA ADGRL1 SLC38A1 ZFP28 LGALS3 LILRB3 TK2 RNF130 ZNF524 ARK2C SFT2D1 YPEL1 PRAM1 MITF PRRT2 KCNB1 REEP1 PLEKHA6 TLCD3B NYAP2 IQGAP2 FBXW12 PKD1 SUCLG2 SYT14 REC8 SLC46A2 MS4A4A GATA3 ZKSCAN2 ADGRB3 CTSS C8orf44-SGK3 ITGAM WDR1 RNF13 TRIM46 STXBP2 CHST13 ZNF709 CD209 ZBED8 ZNF528 NINJ1 RAB11FIP4 MSANTD3-TMEFF1 GPRASP3 ACO1 SCAMP2 SLC38A6 PRR3 REEP2 PNMA2 RNH1 MCOLN3 PCDHA3 CLASP1 ASPH MLLT11 APLP1 GLMP MNDA RAB9A TREM2 SERF1A VSIG4 SERTAD4 TBC1D24 CEBPA KCNQ1 ACTN4 TYROBP NRSN1 GNAO1 TMEM256 CD300A ALOX5AP FFAR4 PTTG1IP LY86 STAB1 ADGRG3 LILRA5 KIAA0408 H2AJ MRAP C2 SAMD14 LYL1 MMP24 TPT1 GPBAR1 LRMDA LAMP1 TMBIM1 MCTP1 RIN3 LAIR1 LRRTM2 MMP2 OLFML3 SLC46A3 JPH4 G0S2 AGAP1 DPYSL5 ANXA1 CPM IQGAP1 SCN1B CARMIL3 CXXC4 MBOAT2 ABHD15 GPX1 TNIP2 NINL FSD1 APBA2 CAMSAP1 MYT1 ACSF2 ZFHX2 BCL2L12 RASGRP4 NBEA ALG2 NECTIN2 SPI1 CD84 CD14 SMIM3 ARNT2 LOC102723475 ZNF594 PICALM TAS2R4 RIMS4 TMEM109 MDFI TRAM1 NAMPT LAMP2 KHK ACTL6B LILRB2 CKLF NUPR1 TMEM14A TMEM8B RSKR RILP SCN3A PATE4 WBP1L GHR CR1 EMC3 CHRNA1 PCDHA8 ACVR1C KIF1B ADPGK ELAVL3 SYN3 VANGL2 PSAP PPFIA3 UNC5A EMILIN2 RAP2B GLCCI1 MOCOS STAT6 CPT1C FKBP1A FLVCR2 ZNF483 FZD3 LRRC55 ZFP36L1 NPR1 C17orf100 TMOD1 SLC15A3 TTBK1 CTNNA2 NUDT11 HPGD ABCA1 LILRA2 PDLIM1 GNAI2 KLF6 CRACD AVPI1 CYP27A1 PLIN2 SLC7A7 PCDHA4 KIF3C FMN2 KLHL23 PDE1B PILRA PLIN3 SERP1 TMEM151B DAB2 TUBB MESD EPHX1 CAT ZNF438 RAP1A FAM169A RIPPLY2 RPS6KA6 HK3 PPT1 INA SLC6A15 C11orf42 PYCARD MT2A OTUD3 GALM TMEM178B TXNDC12 PURG SRSF12 USP49 SLC39A1 RADIL GPRASP2 TSPO CNTN2 HOXD3 LRP1 SLC6A2 HOXA5 MERTK CELSR2 RALGPS1 SOAT1 MATCAP1 USP22 DCLK2 ALDH9A1 SRRM3 WDR17 GALC LIPA KIF5A CLDN23 CTSZ RNF149 ALOX5 MAP3K9 DGKI SELENBP1 HCN3 ATL1 STRC FABP12 LRP8 LY96 DNAJC18 PPM1E CRYBB1 HAND2 PLD6 MT1X MAP2 LPP PHOX2B LANCL1 SCN8A SRGN GALNT1 TLR2 MGAT1 SGK3 MTCL3 PTAFR F13A1 GK RXRA GM2A PCBP4 CEMIP SYPL1 BRD8 GARNL3 WASF2 TSPAN4 TBXAS1 TMED9 ZDHHC11 KRTAP5-2 RBM47 MS4A14 ZSCAN23 MAB21L1 PGAP1 SLC18B1 TRIM2 GPR137B GNS SEC61A2 SUMF2 HEXB MED11 RNF182 PCNX2 DNAJC3 PRSS36 CELF3 GBE1 PROM2 IRGQ MAFB ARL10 CHPT1 TP53BP1 ONECUT2 IFI30 SLC39A8 LILRA6 AOC3 ZNF33B ABCA3 DNASE2 ADAMTSL4 KIF3A CMTM7 JAKMIP3 SIRPA CPVL FUCA2 GTF2IRD1 GYPC NOL4 ADGRL3 RAB39B DSE SH2D7 ANXA11 AP3B2 ADAM9 PLTP GRIA2 LHX4 KIF1A MGST2 CD180 CTSD PPP2R5A CALHM2 DISP2 YBX3 CAND2 FAXC TMEM165 CGREF1 GPNMB ZDHHC15 ZNF74 ACVRL1 ZNF512 NPC2 TEC MAGT1 CD68 DPP4 PARP6 ATP6V0E1 CSRNP3 SS18L1 ST14 FAM110D TRAF3IP2 CDHR2 ERC2 GOLGA7B DPEP2 SCAND3 ST8SIA3 MACIR PKLR GLIPR1 PYGL FCGR2B ZNF606 FBXO16 B4GALT1 TMEM145 FURIN TPST2 NTN3 CXCL16 PI15 CCDC69 TPM4 GPAT3 TRO CLEC5A COLEC12 NPL SIDT2 LMCD1 CAMK4 MAP6 RHOG RNASE1 AGA GIPC2 CTNS SKIDA1 PREPL TVP23A FKBP15 CTSA EDEM2 IGSF9B DYSF KCNJ5 RNASE2 PRRC2B CSTB RAB38 KCNJ9 TNFRSF1A NKAIN1 HSPB6 C1orf162 DGKD SNAP91 SNTB1 MPP1 DNAJC6 GNG4 ATP8B4 PGBD5 ASXL3 ATP9A MARCO SLC16A5 PGBD1 SLC39A6 NFIL3 DRAM2 SUMF1 CACNA1B COCH RNF157 PGAP4 CREG1 RBP2 PRR13 KCNE1 CCL27 ALX3 LRRC49 SRRM4 VMO1 FBXO41 TMEM63C PNMA8A TM4SF19 GABRB3 SAT1 CA12 FCGR1A FAM163A NIPSNAP1 CASTOR1 TMEM150A APOE KCNQ5 FANCE ZNF454 TMEM35B ADD2 GLB1 TMOD2 S100A8 ANKLE1 NECAP2 LITAF GNA15 PDZD4 ACP5 SPIN3 UNC79 PHACTR3 KCNH1 ENO2 HECTD4 AADAT PIP4K2B TLR1 RBPMS FCGR3A PLBD1 CD163 GADD45B SVOP BRSK1 CIB1 EMP3 KYNU BCL7A DEPDC4 ZNF157 JAKMIP2 EEPD1 ADAP2 NCF2 C5AR1 MS4A6E TRIP6 DCLK1 RARRES2 TMIGD3 SRCIN1 TMEM169 CCR1 USH2A KBTBD6 ZNF713 ZNF248 GPRASP1 ATOH8 GDAP1 COQ2 MGST1 LIN28B ADAM22 S100A9 CEBPD RAB32 MYL12A RAB6B SELENOF OTUD1 RAPGEF6 SLA NRBF2 HAVCR2 SLC2A4 MORN4 MPP3 PLA2G15 TMBIM4 WNK3 WIPI1 RSPO3 SHANK2 UNC13A ZNF667 TMBIM6 CYBA SYT11 PAPSS2 NUCB2 RCAN1 TUBB6 CYFIP2 TSPAN14 PRR36 SLC2A9 ADIRF SIGLEC9 KALRN HMOX1 DNAJC1 TUBGCP4 LAPTM5 PLCG1 ATG3 FCGR2C SLC16A3 DPYSL2 ACACA S100A11 MS4A7 AUTS2 GGT7 ERP44 CTDSP1 TMEFF1 PLB1

Column: pone.0245526.s009.xlsx-TableS2-S2_Table_Bait_design_for_targeted_capture_sequencing
Caption: previously described [24–26] The custom bait library (U-Tokyo Onco-panel ver.1) related to pediatric cancers (**S2 Table**)  Bait design for targeted capture sequencing.(XLSX)  Click here for additional data file
Genes (47): AMER1 BCORL1 BLM AURKA ABL2 CBFB BCL6 BCOR CASP8 BCL2L2 AKT1 BTK ASXL1 BRAF BCL2L1 BAK1 ATRX BUB1B BRCA2 BCL2 AR FGFR3 ARID2 ABL1 BARD1 ARHGAP35 APC AKT2 ARID1A AKT3 CBL CARD11 CAPRIN2 AXIN1 AURKB ARID1B BAP1 AFF3 ATM ATR AXIN2 AXL BIRC3 ALK BCL10 BRCA1 BRIP1

Column: pone.0245526.s009.xlsx-TableS2-Unnamed_1
Genes (47): CCND3 CUL3 DICER1 CBLB COL5A1 CEBPA CTNNA1 MYC CTCF CHEK2 CHEK1 CDC27 CD274 CSMD2 CDK4 DKK1 DDR2 CDH1 CD79A DAXX DKK3 CREBBP COL5A2 CTNNB1 CSF1R CDK12 CCND1 CCND2 COL2A1 CSMD3 CDK8 CDKN2C CDC73 CSMD1 CRKL DDB2 CDK6 CD79B CCNE1 CDKN2A CYLD CDKN1A DKK2 CDKN2B CDKN1B CRLF2 CIC

Column: pone.0245526.s009.xlsx-TableS2-Unnamed_2
Genes (47): TERT EWSR1 EP300 FGFR2 FLT1 ETV4 FGFR3 DNMT3A ERBB2 FGF19 DROSHA FEV FAT1 FGF3 FANCD2 FBXO11 ECT2L EPHA7 EZH2 ERBB3 FLI1 TENT5C EPCAM ERG ETV1 FAS FH FBXW7 DKK4 EPHA3 ERBB4 FGF4 FANCC ERCC5 FLCN FANCA FGFR4 EGFR FANCE DPPA3 DST FLT3 EPHB1 FANCF FGFR1 ESR1 FANCG

Column: pone.0245526.s009.xlsx-TableS2-Unnamed_3
Genes (46): FOXL2 GNAS FUBP1 KDM6A INO80D HRAS H3-3A GAB1 IL7R IGF2 FOXO1 IL6ST JAK3 GPC3 GNAQ GATA1 FZD10 IDH2 GATA3 JAK2 IGF2R GLI1 GATA2 IDH1 JMJD1C GRB2 GNA11 FLT4 IRF4 KEAP1 IRS2 H3-3B KDM5C FOXP1 IGF1R KDR JUN FUS JAK1 FZD3 HNF1A IKZF1 IKBKE HSPH1 H3C2 GRIN2A

Column: pone.0245526.s009.xlsx-TableS2-Unnamed_4
Genes (46): MEN1 KMT2C MCL1 LGR5 MET MRE11 MAPK3 MUC16 MDM2 MTMR4 MYC MDM4 LMO1 KLF4 MUTYH LIN28B MYD88 LRP5 MAPK1 KMT2B LRP1B MUC4 KMT2D MSH6 MYCN KLF6 MTOR MLH1 MYH2 NANOG LRP1 MAP3K1 MAP2K1 NBN KRAS MED12 MAP4K3 MYOD1 MAP2K2 MITF KMT2A LIN28A KIT MSH2 MYCL MAP2K4

Column: pone.0245526.s009.xlsx-TableS2-Unnamed_5
Genes (46): PIK3CA NRAS OBSCN NKX2-1 NFKBIA PAX5 NTRK1 NES NCOA2 PINK1 PIK3CD PDCD1LG2 PBRM1 POU5F1 PRKN PDGFRB PAX3 PMS2 PAX7 NOTCH4 NOTCH3 PARP1 NPM1 PIK3R2 PHOX2B NF1 PHF6 NOTCH2 PDE11A PLVAP NTRK3 PPP2R1A NF2 PALB2 NCOA1 PIK3CG PEG10 POLE PLAG1 NFE2L2 PIK3R1 PIK3C2B NSD1 PIK3CB PDGFRA NOTCH1

Column: pone.0245526.s009.xlsx-TableS2-Unnamed_6
Genes (46): ROBO1 PTPRB PRKAR1A SMARCB1 SLC6A18 RAD17 RSPO2 SLC7A8 RUNX1T1 SHOC2 PRKDC SDHC SHC1 SMAD3 PTCH1 PRDM9 PRKCZ SMAD4 SF3B1 PRB2 PTPRN RAD51 RET PZP RAD50 PRDM1 SETD2 PTPN11 RARA SMARCA2 SDHB RAC1 RUNX1 SDHD PTPRO RB1 RAF1 THAP12 SMARCA4 SMAD2 PTEN PTPRD PTPRT SDHA ROS1 RHOA

Column: pone.0245526.s009.xlsx-TableS2-Unnamed_7
Genes (45): TCF3 SPEN ZMYM3 TERT SYNE1 TGFBR2 SRC ZRSR2 SPRY4 TP53 SPRED1 STAT3 TNFAIP3 TET3 SPOP TSC2 TOP1 ZNF518B TRAF7 TIAM1 TFAP2C STAG2 XRCC2 USP28 TNFRSF14 SUFU SMO ZNF2 SOX2 TET1 STK11 XPC VHL TET2 SOCS1 U2AF1 SOS1 XPO1 TCF7L2 WT1 TRIM60 TSC1 SYK SOX9 TSHR

Column: pone.0245526.s011.xlsx-TableS4-Unnamed_8
Caption: (S1 Table). Each neuroblastoma sample harbored a mean of 4.2 variants (range = 1–10) (**S4 Table**)  Mutation calls of targeted capture sequencing.(XLSX)  Click here for additional data file
Genes (71): TSC2 DICER1 TSC1 ARID2 FLT4 EPHB1 PINK1 CD274 MAP2K4 NOTCH1 MYH8 LUZP2 GPC3 NOTCH2 ARID1B KMT2B MUC4 NOTCH3 IDH1 COL2A1 ALK BCORL1 LIN28B NSD1 TENT5C CSMD2 NOTCH4 KMT2D CAPRIN2 LRP5 KEAP1 RAF1 ATRX FUBP1 SYK H3C2 MAP2K2 ESR1 MYH4 IKBKE PHOX2B PMS2 ARID1A CSMD1 CDC73 TCF7L2 ATM CIC PTEN POLE COL5A2 NF1 ERBB2 RAC1 TIAM1 ATR LGR5 AXIN2 SRC H3C3 CEBPA CTCF FLT1 FANCA TP53 SPEN SYNE1 OBSCN AKT1 SDHD NCOA2

Column: pone.0245526.s012.xlsx-TableS5-S5_Table_Differentially_expressed_gene_sets_reported_in_previous_studies
Caption: genes between ADRN- and MES-types reported in the classification of super-enhancer-associated transcription factor networks (**S5 Table**)  Differentially expressed gene sets reported in previous studies.(XLSX)  Click here for additional data file
Genes (848): CTNNA1 PTGER4 ANXA2 DNAJC1 DCAF6 CLASP2 CEP44 MTCL1 KLF6 STRA6 ADCYAP1R1 PTGFRN PRRX1 TMEFF2 KLHL23 IFITM3 RUNX1 ABLIM1 RGS17 MEST MAGI3 CENPU CDKN2C CHRNA3 PLEKHH2 INA HK2 KCTD12 NET1 HMGA1 NPTN CRTAP RHOC PARP6 LRRC17 YAP1 PRDX6 DDOST SNAP23 KLF4 HYOU1 MYL12A RNH1 NQO1 MYO5A NPC2 DLX1 SEC14L1 ROR1 FSD1 TNC TBPL1 TBX18 TACC2 CILP LAPTM4A KIF2A C6orf120 PYGL DUSP14 NRP1 NGRN REEP1 SPRED1 CETN2 EVL SUCLG2 JCAD IGFBPL1 RTN1 HEY1 DTD1 KDM5B EEF1A2 ARHGEF7 SQSTM1 FN1 PPM1E SRPX ZNF22 ELAVL4 ZNF195 IGFBP6 JAM3 FGFR1 CAVIN1 LIPA ITGA10 SETD7 CBFB BIRC5 CTSO HSPB1 CNN3 NNAT OLFML3 ITGA4 EEIG2 MAP6 ASRGL1 HAND1 SERPINH1 NOTCH2 DESI2 PRC1 PRDM6 GJA1 RUNDC3B LYN PCSK5 CAMSAP1 TRIM5 GNAI1 ERLIN1 PDIA3 LAMP1 ADGRB3 DLX2 LAMB1 OGFRL1 ANTXR1 SLC35F5 KLF13 CHML SEC11C ZNF24 KIF5C IGFBP5 PHF21B ELAVL1 GLRX TGFB1I1 CD200 RAB31 PIAS3 DIABLO HES1 PAPSS2 NOL4 MXI1 ACAP2 TUBB3 TUBB2B TMTC4 CADM1 GGH MRPL48 NMNAT2 EMP1 INO80C CDCA5 COL6A3 LMNA FOXM1 HLA-B AJUBA ENAH CFH RBBP8 FAM163A HLA-F PLSCR4 FOSL1 TRAM2 ACTL6B JAK1 PPT1 TENT5A CDKN3 STAT1 UAP1 CCDC80 GPR27 ETS1 DSE GDPD1 NUDT11 ATL1 F2R TMOD1 LTBP1 ZFP36L1 REC8 TNMD LRRTM2 SFT2D2 CXCL12 CLIC4 COL3A1 FOSL2 CCSAP FAM120A STXBP1 AGTPBP1 EXOC5 MAPT SIX3 RFC4 ADGRE5 ATP2B4 ARHGEF40 CRISPLD1 LRP10 PTPRK UBE2C TRAP1 NCS1 TMEM263 TUBB4B DUSP5 DPYSL3 INSM1 IGF2R NR3C1 EMILIN1 KIF13A UGDH VCL ATCAY SYPL1 COL5A2 BEX1 SOSTDC1 SDCBP RUNDC3A TNFRSF12A KDM1A SERP2 SYNPO2 ARL4A FBN2 LAMC1 EGFR FSTL1 FAM167A FBXO8 SLC16A4 TCF7L2 KIF15 QDPR GDAP1L1 HLA-A FAXC NFIA HNRNPA0 ST3GAL6 SNAI2 RNFT1 CD63 GRB10 PRCD FIGNL1 SGK1 ITM2B DMD HEXB ARHGAP1 CTSC SATB1 SLIT3 TRIL TFE3 MYEF2 CFI ATP6V0E1 FNDC3B PLOD2 COL4A1 CCNI ITGB1 TMEM50A TOR1AIP1 KANK2 IL13RA1 INSM2 CRABP2 ERBIN MYRIP CAPN2 EYA1 ITGAV FKBP4 SPCS3 CAPN6 CPED1 HTRA1 FLRT2 PHTF2 FEV SYT1 GGCT DKK1 SLC30A7 SCG2 RAB33A SKIL GNG4 BMPR1B IFITM2 WWTR1 GAS2 TM9SF2 SSR3 KLF7 ENO2 BMP5 CCP110 SLIT1 CALU NID2 RBMS3 CREB3L2 GNB1 LEPROT FOXO3 RPS6KA2 ANKRD46 CCN1 MICAL2 CRACD IGSF3 CRMP1 COL1A1 GAL PIK3R1 HLX ZCCHC24 FAT1 RECK GAS1 TSPAN4 GNG12 NANS EPS8 DNAJC6 IFI16 SCAMP5 TIAM1 TSPAN7 LITAF COL6A2 STK38L GMNN RAP1B DNAJC3 IRS2 SLC39A14 PHPT1 PDE7B DNAJC10 ZNF704 SHC3 FKBP1B SEL1L3 L3HYPDH PRCP UBE2T PLEKHA2 PCOLCE2 SOX11 ACVR1B GRIA2 EHD2 LEPROTL1 SH3BGRL GPR137B LUZP1 PRDX4 SLC38A6 ATP6V0E2 NELFCD CPS1 ID1 FAM43A TJP1 PLPP1 CMTM6 NSG2 MXRA5 NFIC MAP1B AMMECR1 GSN ABRACL CDC42EP3 PCDH18 ELK3 COL11A1 DDR2 DCX ISL1 MBNL1 CRELD2 GALNT10 ELAVL3 TMEM108 EXT1 COL5A1 PDIA6 PTBP1 ASPH RAB13 MAPK8 GABRR1 GPR22 SDF4 SCG3 NUSAP1 QKI TTC8 ARPC1B ACOT7 DDX39A CD59 C14orf132 SMAD3 KIRREL1 SHD BEX2 HIBADH GATA2 EGR1 ZNF711 NALF1 RNF144A FILIP1L LIX1L CEP15 ADAM22 TUBB2A PHLDB2 KIF1A NRSN1 TMOD2 ZNF91 HAND2 ACTN1 IRF1 H2AC6 SPRY1 NUF2 EVA1A TM4SF1 LIFR CELF2 ESRRG ACADVL PALLD CSRP1 HLA-C HSPA5 SERPINE2 PRSS3 L1CAM FZD7 OLFML2B KDELR2 LHX8 RNF150 LRRC8C ATXN1 RBP1 ANXA5 ADAM9 RIMBP2 LPP OLA1 MSI2 ANK2 RRBP1 WLS NICOL1 DPYSL5 TSC22D3 TH STMN4 AEBP1 EDEM1 ZFTA CYBRD1 F2RL2 LSM3 COPA RBMS1 NIBAN1 KLC1 CENPV HSP90B1 POGLUT3 OLFM1 PEA15 PLOD3 MMD ARL6IP1 SPRY4 NEK7 RAP1A ICA1 ANXA6 CHGA LIN28B NEFL CCDC167 ATP8B2 JPT1 QSOX1 SYNJ2 DLC1 SYT4 PEAK1 POLR2L PTPRG ATP10D HS6ST2 DPY19L1 ZNF217 KNSTRN KDELR3 PLPPR5 TMED9 RTN2 TMEM87B EXTL2 FAM107B FZD3 WNT5A NCAN ERRFI1 HS3ST3A1 THBS1 PPIC CXADR DNAJB1 FABP6 ELAVL2 DUSP6 HOMER1 PDIA4 STEAP1 ATP6V1B2 CD44 GABRB3 PTS ASCL1 FAM171B PRPH B2M CLGN NEFM CTSB CALD1 DBH UNC79 NPY P4HA1 RUNX2 PLXDC2 MYL12B MRC2 PRSS12 CMTM3 RANBP1 H1-10 UCP2 CKAP4 SDC4 DKK3 MAML2 CTDSP2 TWSG1 RIMS3 H2BC12 ANP32A AP1S2 SOX9 COL6A1 SLC10A4 SNAP91 PKIA LATS2 NANOS1 MYLIP ROBO1 CYFIP2 ANXA1 PLK2 MAGT1 VRK1 GAP43 RGS10 ZWILCH MAN2A1 NCAM1 ITM2C TUB TMEM97 TOX2 EIF1B PRIM1 CRH RNFT2 MCM7 SASH1 CREG1 BMP7 DNER MANEAL TMEM178B SYDE1 KLHL13 PROM1 GLIS3 SFT2D1 MGST1 PPIB LMO3 NARS2 TBC1D30 ABCB1 FAM3C LGALS1 LASP1 ADAMTS5 ENDOG MOB1A MEOX1 MSH6 SNAP25 SBK1 GNS SCN3A SCRG1 TRAM1 CACNA2D2 GRN MBD2 PDE3A RGL1 IRF2 LMAN1 GORAB RGS5 GLDC TMBIM4 RUFY3 KLF10 NRCAM NID1 MMP2 OSTC FZD1 CDH11 RGS3 ITPRIPL2 FZD2 NAPB FIBIN CD164 CHGB SDC2 DAPK1 SCPEP1 ADGRG6 TAGLN3 EFEMP2 GDI1 MYADM PDK1 NAP1L5 AKAP1 POPDC3 SHC1 EDNRA COL4A2 PTPN14 LOXL2 BGN BAG3 LSM4 GPX8 MGP GPC6 DDC SVIL A2M PHOX2B MAP2 FKBP14 IL6ST IQGAP2 SINHCAF FAM114A1 MANF SSR1 SLC35G2 CBLB BEND4 MCM2 FMOD CYGB BNC2 PLS3 CYP26A1 RIT1 REST SPARCL1 MYDGF TENM4 POSTN EML4 PHOX2A RAB6B WIPI1 NCOA7 SSBP4 PDGFC PTN CXCR4 DNAJC9 GDAP1 NBR1 LHFPL6 ALDH1A3 SLC38A2 DUSP4 TNS1 FAM241A CACNA1B MBTPS1 RET AHSA1 TUBB6 FUCA2 ZNF512 FAM169A PON2 TCEAL7 CYFIP1 STAT3 TPM1 DACH1 NELL2 CKB BOC PBK RIN2 C1orf54 PPP2R3C NES ARL1 PEG3 ARMCX2 PLAGL1 KCNK2 ELF1 SPARC TFPI TPM2 SEMA3C MCM6 SIX1 SV2C ADAM19 CCND1 TGFBR2 SURF4 AUTS2 RAB29 NFIL3 TDG TPBG PHYHIPL APOE S1PR3 VIM COL27A1 PBX3 INSIG1 NBEA C1orf198 EGR3 TFAP2B DPYSL2 GCH1 ABCA3 HES6 RHOJ MEOX2 PHLDA3 FBLL1 SEMA3F NSG1 PDLIM1 RNF157 MYBL2 NPTX2 GATA3 TIMP1 EPHA3 PPP1R9A POLB CETN3 APP SLC30A1 TSC22D2 PXDC1 FLNA STMN2 ACTA2 ZNF536 ELK4 CSE1L HIPK3 TXNDC12 BTN3A2 KIDINS220 PXDN THSD7A ALK GDF15 KIF21A ZNF738 GLCCI1 FBN1 SPATA20 FHOD3 HNMT SIX4 ATP1B1 PNMA2 ITPR1 MGAT2 AKAP12 PLSCR1 ARK2C TNFRSF1A RALGDS RRM2 DLK1 ID3 EML6 ATP2B1 CERK OLFML2A TSPAN13 COL12A1 SHROOM3 RCN1

Column: pone.0245526.s017.xlsx-TableS10-Unnamed_1
Caption: Top 500 differentially expressed genes between ATRX- and MYCN-clusters in TARGET cohort.(XLSX)  Click here for additional data file
Genes (919): GNPDA2 SNX10 NUDT10 HLA-DPA1 PUS7 TAS2R19 SYK PLCE1 BIN2 EARS2 ZNF124 PTAFR SYTL1 PTPN22 FAM76A SPATA32 CHML ENTR1 RABEPK ZDHHC9 RNF213 VCAM1 ST3GAL1 EIF3L TBL3 KAT14 LRRC25 CD69 GPATCH3 RPL18 NFXL1 ELP6 MSANTD2 TASL TIGIT LRRC10B RPL12 TGIF2 PARP15 ATP2A3 ANKRD16 CD79B LYZ KRT19 ZAP70 USP3 BYSL SLC2A5 DAPP1 SPN CD180 AHCY PATL2 RPL23 CD274 AMD1 NPM1 PRDM8 FAM216A MOB3C PDCD11 NAP1L1 GRM6 SLC9A9 CAPZB SNRPD2 EXOSC2 GIMAP5 TCP1 MEAF6 EEF2 TMEM218 AOAH CCR7 UBXN8 VWCE ADGRE2 STK40 CCT4 BANK1 KLHL6 ALKBH8 CCNI NINJ2 CD3E RPL17-C18orf32 FCRL3 GNL3 ALG9 CFAP251 TXLNA PPAT NPRL3 CAMK2A ITGB2 SPOCK2 RPL5 DNAJC8 CARD11 TRAP1 RPL7A ZNF610 RGL1 LARS1 RPL37A RPL34 CD226 ACSL5 TP63 GPNMB FGL2 TLR10 HEMK2 AHDC1 MOB1B HLA-DMA RUVBL1 P2RY10 SCPEP1 EEF1B2 BTLA ZNF562 UGDH TMPRSS15 ALKBH2 SH2B3 NUDT11 SLITRK4 TMA16 BLNK PARVG GP1BA ITGA3 FBL MASP2 SLC7A7 RHOH WDR12 MNX1 RPL14 ZNF667 FYB1 ALDH18A1 IKZF3 RAB3B RFLNA GDI2 HMGCL TMED5 PTPRH ARHGDIB FBXO46 ATP6V1B1 RNF214 NCR3 EI24 RRP1 PUS3 ZNF320 TMEM192 CYTH4 FTSJ1 CD79A RPS24 TNFSF8 EEF1A1 SPI1 ALG3 RUNX3 SERPINB9 TCF3 PTPN6 KATNB1 PUM3 TTLL12 HSD17B6 ZNF831 KDM4D BTF3 CSF2RA TRAF3IP3 DUSP16 ZCCHC7 ARHGAP30 TEX10 SAMD9 NUDT6 TKT TIMM13 HCST B3GALT4 ST13 URI1 RSL1D1 CFAP68 HCK PPA1 ADPRM RPS11 TRAT1 NUCLEOLIN NPC2 PAPSS1 LRRC34 SLC39A10 LAPTM4B STAT3 TLR6 PTGDS MAPK15 EPRS1 CD82 RPS16 RPL3 LEO1 EXOSC7 SCARF2 CD6 TMEM156 TFAP4 AGBL4 C11orf21 SMARCC1 RACK1 PAM16 RPS25 RMND1 LAPTM5 PIK3R5 RPS10-NUDT3 RPS7 SLCO4A1 GPR65 ABCC1 FKBP7 CEBPZ TRIM22 BRINP3 KLHL23 NETO2 PTPRF ITK MRPL15 C1QTNF2 SLAMF6 RNF19B GPR160 LTA SDC3 EIF2A HAP1 SLC25A6 MCF2L2 TLR2 HLA-DQA1 RPL36A FCRL2 AKIRIN1 TTC27 IRF4 ZNF616 HDAC2 APOBEC3G ZBTB7C CLIC2 TMEM106A GRIN3A TRMT61B GRPEL1 FCMR SLC1A3 TOMM20 VN1R1 NOA1 FGR RPL24 SIGLEC8 TPMT NFIB DYM MMP25 ZNF766 SERPINA1 ECSIT IRF8 RPL32 RUFY4 CDH1 RCAN3 ZNF219 PINK1 PDCD1LG2 RAB11FIP3 HHIP TRMT1 CTPS2 MTAP PRSS12 TRMT11 RPL6 FABP3 NR2C2AP PTPN7 P2RY6 PLEK PARP16 TNFRSF9 TPP1 LPCAT3 SLC18A2 UBASH3B CD72 DKC1 IL18 RPS5 CCR1 CD68 SEH1L PTP4A2 TAGAP UNC13D EIF4A1 SLC16A1 SOWAHA PLD6 LACC1 SLC25A15 CETP SPIN2B RPS3A TMEM225B PHGDH ICAM5 IRF1 GRN CBS CYBB SIRPA DOCK8 FBXO17 NUP35 GUF1 EEF2K NCAPD3 RPS6KA1 SNRNP200 ANKRD13B KLHL25 CCT3 OSBPL3 PHB2 P2RY8 TLR1 STT3A CYSLTR1 GPT2 RPL36A-HNRNPH2 UCK2 B3GALNT2 C5orf58 SELL ADAMDEC1 LSP1 PLEKHA2 NT5DC3 PYHIN1 CACNA2D4 DDX31 GTF2F2 BCL2A1 TNFAIP3 RPL36 CD86 POF1B PIK3CG PTDSS1 CD1E SLAMF7 DHX15 NXPH3 DOK2 ARSG RPL29 JAGN1 RNPS1 DNAH11 WASF1 CSTA SELPLG TP53 MR1 CLEC4F ALDH1B1 C1orf167 DGUOK APEX1 RSRP1 TACC1 ABCC4 PLEKHM1 PCBP2 CLEC10A EEF1G VAX2 IL2RB TFEC IL7R SLC31A2 IL7 HLA-F SINHCAF CCNB1IP1 SAMD13 SMIM12 RGS20 SP140 SUSD5 SP110 ME3 DCP1A LY86 SERPINB1 PFKM SCFD2 RPS15 CLCN2 SLC1A6 CCRL2 INTS13 DHX58 ZNF587B GMPS GPR18 MFN2 PRR22 ZNF496 POLR1E SERPINB8 CIBAR2 ARL11 ZRANB3 CYB561 RNFT1 CERK HPDL CENPV MAP7D1 ITGB7 HAVCR2 DPP4 AGFG2 CD38 CTSH KPNA6 TMEM97 MRPL3 EVI2B CD19 PA2G4 IL10RA DARS1 URB1 C17orf107 PABPC1 CMSS1 MTHFR HNRNPA1 ARHGAP27 TBC1D14 UBAP2 AMER1 GLDC TLCD5 FAM53A AIF1 FOXC1 RPL39 POLR3D NOB1 ANKRD18B PAICS RASSF4 SLAMF1 PPP1R8 INSRR EVI2A ARAP2 IPO5 LOC101059915 CAPN15 DET1 RPL10A SLC38A5 SMAP2 CD37 UQCRC2 HCLS1 PTGFRN SCP2 TAS2R31 CD28 BZW2 SIGLEC9 ICAM1 SEPTIN4 EBPL CD22 BID CXCL13 IMPDH2 TNFRSF14 CD74 DDX10 LCP2 GSTK1 MYO1F GAB3 EIF3H LRP3 SLC1A5 OPTN CD5 METTL16 ZNF485 PRDX4 BTK PPP2R3B AP4B1 KRT17 SAMSN1 FUCA1 ZDHHC18 TTC39A TENT5C TIPE2 STX12 GNGT2 SIGLEC7 MATN1 DENND2D PLA2G2D CCT8 EXOSC5 MRPL30 HLA-DQB1 ACAT1 SIX2 RPS3 TLR5 GIMAP1-GIMAP5 THOC6 BKGD PITHD1 AGPAT5 RPIA PPA2 DUSP3 CASP4 PLAC8 CD52 PREP CTSZ IL24 CLNS1A SLC75A1 FBXO6 TNFSF13B DCUN1D5 NCF1 LCK TMC8 RPUSD4 RPL13A MCOLN2 CEP295 LAMP3 KLRD1 GTPBP3 GRSF1 TRIM38 NECAP2 PYGO1 SCRT2 RBMX RPS4X DHDDS CD4 MMP12 DOCK2 FGD3 IL6R SRRM1 HSPD1 IL2RG RPL23A C3AR1 AIMP1 SNX11 BATF GFI1 TLR4 METAP1 SFXN4 TMEM154 PMS1 ARMC6 SLCO5A1 ACAP1 MCM3AP SLC35F2 FERMT3 PPT1 GBP5 APBB1IP RPL13 RRP9 MRPL1 EPB41L1 PEF1 COL19A1 PDGFRA WDR43 RPS2 ADGRA3 SCN7A TBC1D10C LGALS2 FAM13A RIT1 HID1 NFKB2 HADHA IKZF1 RPL31 SIGLEC10 ADAM28 B3GNT8 CASP1 RPL4 SLC2A6 CD53 CD84 NKAPD1 DUS3L FCRL1 AIM2 SKAP1 TESPA1 WAS SH3BGRL3 TRAPPC3 LY9 SLC19A1 BRD3 LY75 VAMP8 SARS2 SGF29 GABRA5 DHPS AMIGO2 SLCO2B1 CPAMD8 CD48 SNRPD1 WDFY4 HLA-DMB MCMDC2 RPS12 SMO MRPS27 C2CD4B CLEC7A RSL24D1 CREB3L4 CSF1R CCDC69 SYNGR2 PBX3 TIMM8A MED17 NPL NOP58 DENND1C CD200R1 RUNDC1 ZNF239 ALS2CL LPXN PEPD KCNJ10 LCP1 NCKAP1L HOXD10 NACA RASGRP1 ITGAD NLE1 P2RY13 ZPR1 PLA1A ZNF202 DHODH EIF4B C16orf54 METAP2 OSGEPL1 NONO SACS DCTPP1 PITX1 RPL10 CYRIA RPL17 CNRIP1 CEP57 TCF7 RAB15 CAMKK2 ORC3 SH3YL1 TRNAU1AP PHOSPHO2-KLHL23 PATZ1 SRGN CDC42EP3 NOD2 MTHFD2L MTMR2 NBAS PLA2G7 RAC2 CLNK ICOS ZNF528 MTHFD1L EBI3 BAMBI ISG20 DTD1 ANAPC1 KIAA0513 CD80 GLB1L2 CD2 METTL26 SLA RPL26 ATP11C POLR1D NOP14 GPR132 RPS6 CD3D TRNT1 RAB20 MTARC1 CCR6 SLC22A3 TANGO2 EIF2S3 ALPK1 RASSF5 CR1 ELOVL1 RRAGC PRMT1 ZCCHC17 AASDHPPT LDHB GNPNAT1 LST1 GPR183 UTP14A ALOX15B CEP104 GOLIM4 RPS15A GIMAP2 LAIR1 MPST NELFA STAP1 RPL18A LTB RPL7 BOD1 OLA1 CASP8 RCSD1 CYTIP NOP53 ETV7 RPS14 RPLP0 KYNU TAF1D CEACAM19 SETDB1 QSOX2 GCSAM MRPS2 SASH3 CD7 ITGAM ABCE1 EFHD2 ZNF581 STX11 ACBD6 SLC66A1 MPEG1 COXFA4L3 TEP1 VARS1 PRRX2 ITGAX PPRC1 TRPC5 CIITA ITGA8 SLC43A1 FZD2 KCNAB2 TMEM50A PDS5A GART APOL6 NLRC5 CLTRN PES1 CSF2RB KIAA2013 FPR3 LRPPRC ETV1 RPL9 APOBR ZNF114 TNF FCER2 RASAL3 SYT13 ZNF32 TRPV2 NPW MYCN THNSL1 RPL37 RPL22L1 FMNL1 GPR141 RNF11 RGS5 SNX20 IMP4 MRRF PDE6G BIRC3 ATIC NFAM1 SET IARS1 LILRB1 ST6GAL2 IKBKE PCED1B SNRPA GPSM1 VAV1 RIPK3 RPL15 RAB33A ZNF502 MTHFD2 MS4A6A FXYD5 CD300LF HSH2D IGSF6 SCAP FCER1G DPP7 ITGAL MKNK1 CAPG FGD2 CTSS HIPK3 PLEKHD1 HLA-DRA RIPPLY2 PTPRCAP PTPRC VAMP3 SUSD6 COL22A1 FOXP3 SH2D1A HLA-DRB1 SFN TNFRSF1B XPO5 CLMP RPSA MS4A1 UBE2I NTHL1 RAB8B TLR7 SLC37A4 CUBN EIF3E LYAR METTL8 RPLP1 TRABD2A LACTB DEF6
